Paper: PMC4829203
Gene lists read by software from the paper's tables and supplementary files (Rummagene). Names were converted to human gene symbols, whatever the organism studied; row order is not kept.

Column: v1.xml-Table_2-Population
Genes (12): CTLA4, IL2, IL2RB, IL2RA, PON2, IL1RAP, PTGER3, TNFRSF1B, MMP2, IL15, MMP9, IL6R

Column: v1.xml-Table_3-Unnamed_1
Genes (6): HSPA1L, IL15, IL1RAP, TNFRSF1B, IL2RA, IL6R
